Paper: PMC3626800
Gene lists read by software from the paper's tables and supplementary files (Rummagene). Names were converted to human gene symbols, whatever the organism studied; row order is not kept.

Column: 1471-2407-13-172.nxml--Unnamed_0
Genes (5): CXCL8, IL10, IL1A, IL6, TNF
